Paper: PMC7112019
Gene lists read by software from the paper's tables and supplementary files (Rummagene). Names were converted to human gene symbols, whatever the organism studied; row order is not kept.

Column: main.nxml--Fragment
Caption: with the mutated S-2 fragment were re-amplified from each clone with primers listed in **Table 1**  Primers used for amplifications of the SeACoV genomic fragmentsF1F2F3F4F5F6F7F8F9F10F11S-1S-2F14F15
Genes (9): ATP5PF, F10, F11, F2, F3, F5, F7, F8, F9
